Paper: PMC10878326
Gene lists read by software from the paper's tables and supplementary files (Rummagene). Names were converted to human gene symbols, whatever the organism studied; row order is not kept.

Column: v1.xml-Table_1-Gene_Name
Genes (8): HSPA1B, ATF4, GPER1, NR1D2, GNAS, NR3C1, AKT2, GRB2
